Paper: PMC4010428
Gene lists read by software from the paper's tables and supplementary files (Rummagene). Names were converted to human gene symbols, whatever the organism studied; row order is not kept.

Column: v1.xml-Table_1-Chromatin_regulator
Genes (15): ATRX, CHD7, CHD8, EHMT1, EP300, EZH2, HDAC4, HUWE1, KMT2A, KMT2C, MBD5, MECP2, MED12, MED23, PHF8
